Paper: PMC8663092
Gene lists read by software from the paper's tables and supplementary files (Rummagene). Names were converted to human gene symbols, whatever the organism studied; row order is not kept.

Column: fonc-11-716757.nxml--mRNA
Caption: Cox regression analysis was used to construct a signature containing nine genes, detailed in **Table 2**  The information of nine mRNAs associated with overall survival in patients with HCCEHMT2HNRNPLEIF2S1PPARGC1ARRP8FOXK1CADFOXK2MYBBP1A
Genes (9): CAD, EHMT2, EIF2S1, FOXK1, FOXK2, HNRNPL, MYBBP1A, PPARGC1A, RRP8

Column: Table_4.xlsx-Sheet1-gene
Caption: genes associated with starvation metabolism in 374 samples using R (P < 0.05) ( **Supplementary File 4**)  Click here for additional data file
Genes (142): AACS, ACAT1, ADM, ADSL, AKR1C3, ALB, AMBRA1, AOC1, ASNS, ATF3, ATF4, ATG14, ATG5, ATG7, BCAS3, BECN1, BHLHA15, CAD, CADPS2, CBL, CLEC16A, COMT, CPEB4, CPS1, CTSV, DAP, DDIT3, DEPDC5, DHODH, EHMT2, EIF2A, EIF2AK1, EIF2AK2, EIF2AK3, EIF2S1, EIF4EBP1, ELAPOR1, FADS1, FAS, FBXO22, FNIP1, FOXK1, FOXK2, FOXO1, FOXO3, GABARAP, GABARAPL1, GABARAPL2, GAS2L1, GBA1, GCGR, GCN1, GLUL, GNPAT, HAMP, HFE, HIGD1A, HMGCL, HNRNPA1, HNRNPL, HSPA5, HSPA8, IMPACT, ITFG2, JUN, KLF10, KPTN, KRT20, LAMP2, LARP1, LRP11, LRRK2, MAP1LC3B, MAP1LC3B2, MAPK1, MAPK3, MAPK8, MAX, MIOS, MTMR3, MTOR, MYBBP1A, NFE2L2, NPRL2, NPRL3, NUAK2, OXCT1, PAGE4, PCK1, PCK2, PCSK9, PDK4, PFKFB1, PICK1, PIK3C2B, PIK3C3, PPARG, PPARGC1A, PPM1D, PRKAA2, PRKD1, RALB, RIPOR1, RNF152, RPTOR, RRAGA, RRAGB, RRAGC, RRAGD, RRP8, SAMTOR, SEH1L, SESN2, SFRP1, SH3GLB1, SLC2A1, SLC38A2, SLC39A4, SLC39A5, SRD5A1, SREBF2, STK24, STK26, SZT2, TBC1D5, TBL2, TNRC6A, TP53, UGT1A1, ULK1, UPP1, USP33, WDR24, WDR45, WDR45B, WDR59, WIPI1, WIPI2, WRN, XPR1, ZFP36, ZFYVE1

Column: Table_3.xlsx-Sheet1-AACS
Caption: in the state/activity of a cell/organism as a result of a starvation stimulus ( **Supplementary File 3**)  Click here for additional data file
Genes (193): ADCYAP1, ADM, ADSS1, AKR1C3, ALB, AMBRA1, AOC1, ASNS, ATF3, ATF4, ATG14, ATG5, ATG7, BCAS3, BCL2, BECN1, BECN2, BHLHA15, BMPR2, BNIP1, BRSK1, BRSK2, CAD, CARTPT, CBL, CDKN1A, CLEC16A, CPEB4, CPS1, DAP, DAPL1, DDIT3, DEPDC5, DHODH, DNAJC15, DSC2, EHMT2, EIF2A, EIF2AK1, EIF2AK2, EIF2AK3, EIF2AK4, EIF2S1, EIF4EBP1, ELAPOR1, FADS1, FAS, FLCN, FNIP1, FOXA3, FOXK1, FOXK2, FOXO1, FOXO3, GABARAP, GABARAPL1, GABARAPL2, GALP, GAS2L1, GAS6, GBA1, GCGR, GCN1, GIP, GNPAT, GPT, HAMP, HCRT, HFE, HMGCL, HNRNPA1, HSPA5, HSPA8, IFI16, IMPACT, INHBB, ITFG2, JUN, KICS2, KLF10, KPTN, KRT20, LAMP2, LARP1, LARS1, LRRK2, MAP1LC3A, MAP1LC3B, MAP1LC3B2, MAP1LC3C, MAP3K5, MAPK1, MAPK3, MAPK8, MARS1, MAX, MFSD2A, MIOS, MTMR3, MTOR, MYBBP1A, MYH13, MYOD1, NFE2L2, NIM1K, NPRL2, NPRL3, NUAK1, NUAK2, NUPR2, OXCT1, PAGE4, PCK1, PCK2, PCSK9, PDK4, PFKFB1, PICK1, PIK3C2B, PIK3C3, PIK3R4, PMAIP1, PPARA, PPARG, PPARGC1A, PPM1D, PRKAA1, PRKAA2, PRKAG1, PRKAG2, PRKAG3, PRKD1, RALB, RIPOR1, RNF152, RPTOR, RRAGA, RRAGB, RRAGC, RRAGD, RRP8, SAMTOR, SEH1L, SESN1, SESN2, SESN3, SFRP1, SH3GLB1, SIK1, SIK2, SIRT1, SLC2A1, SLC38A2, SLC38A3, SLC39A4, SLC39A5, SRD5A1, SREBF1, SREBF2, SSTR1, SSTR2, SSTR3, STK24, STK26, SZT2, TBC1D5, TBL2, TFEB, TNRC6A, TP53, UCN3, UCP2, UGT1A1, ULK1, ULK2, UPP1, USP33, VPS41, WDR24, WDR45, WDR45B, WDR59, WIPI1, WIPI2, WNT2B, WNT4, WNT9B, WRN, XBP1, XPR1, ZC3H12A, ZFP36, ZFYVE1
